Source: Rummagene, which extracts columns of genes from supplementary tables. Genes are given as human symbols even where the study used another organism, and not in the table's order.

Genes (12): AASS, APOH, CYP21A2, DDX23, KLKB1, KNG1, NRAP, PDPR, PGM3, SULT1A1, UTP15, WDR77
Column: JAH3-14-e038945-s002.pdf-14-Protein

Genes (15): ACSS3, ADHFE1, ASPN, BDH1, FBLN2, FKBP9, IDE, LMCD1, NDRG4, NPC2, PLPP3, PPP1R12A, SIL1, SNW1, XIRP2
Column: JAH3-14-e038945-s002.pdf-16-PSME3

Genes (1911): AAAS, AARS1, AASS, ABCB7, ABCD1, ABCD3, ABCE1, ABCF1, ABHD10, ABHD12, ABHD14B, ABI1, ACAA1, ACAA2, ACACA, ACAD9, ACADM, ACADS, ACADSB, ACADVL, ACAT1, ACAT2, ACIN1, ACLY, ACO1, ACO2, ACOT1, ACOT13, ACOT7, ACOT9, ACOX1, ACSF2, ACSL1, ACSL3, ACSL4, ACSL5, ACTB, ACTC1, ACTG1, ACTL6A, ACTN1, ACTN2, ACTN4, ACTR1A, ACTR2, ACTR3, ADAM10, ADAM17, ADAMTS2, ADAR, ADD1, ADH5, ADPGK, ADRM1, ADSS2, AFG2A, AFG3L2, AGL, AGPS, AGRN, AHCY, AHCYL1, AHNAK, AHSA1, AIFM1, AIFM2, AIMP1, AIMP2, AK1, AK2, AK3, AK4, AKR1A1, AKR1B1, AKR1C1, AKR7A2, AKT1, ALDH18A1, ALDH1A1, ALDH1A2, ALDH1A3, ALDH1B1, ALDH2, ALDH3A2, ALDH4A1, ALDH5A1, ALDH6A1, ALDH7A1, ALDH9A1, ALDOA, ALDOC, ALG2, ALOX5, ALYREF, ANKFY1, ANLN, ANP32A, ANP32B, ANP32E, ANPEP, ANXA1, ANXA11, ANXA3, ANXA4, ANXA6, ANXA7, AP1M1, AP2A1, AP2A2, AP2B1, AP2M1, AP3B1, AP3D1, AP3M1, APEX1, API5, APMAP, APOBEC3C, APOC3, APP, APRT, AQR, ARCN1, ARF4, ARF6, ARHGAP1, ARHGDIA, ARHGDIB, ARHGEF1, ARHGEF2, ARL8B, ARPC1B, ARPC2, ARPC3, ARPC4, ARPC5, ARRB2, ASL, ASMTL, ASPH, ASS1, ATAD1, ATAD3A, ATAD3B, ATG3, ATIC, ATL2, ATL3, ATP13A1, ATP1A1, ATP1B1, ATP1B3, ATP2A2, ATP2B4, ATP2C1, ATP5F1A, ATP5F1B, ATP5F1C, ATP5F1D, ATP5ME, ATP5MF, ATP5MG, ATP5MK, ATP5PB, ATP5PD, ATP5PO, ATP6AP2, ATP6V0A1, ATP6V0D1, ATP6V1A, ATP6V1B2, ATP6V1C1, ATP6V1E1, ATP6V1G1, ATP6V1H, AUH, AURKB, B2M, B3GAT3, BAG2, BAG6, BANF1, BASP1, BAX, BAZ1B, BCAM, BCAP31, BCAS2, BCKDHA, BCKDHB, BCLAF1, BCS1L, BDH1, BDH2, BLVRA, BLVRB, BMP1, BMS1, BOLA2, BRI3BP, BRIX1, BSG, BTAF1, BTF3, BUB3, BUD31, BYSL, BZW1, C1QBP, CACYBP, CAD, CALD1, CALR, CALU, CAMK2D, CAND1, CANX, CAP1, CAPG, CAPN2, CAPNS1, CAPRIN1, CAPZA1, CAPZA2, CAPZB, CARHSP1, CARM1, CAT, CAV1, CAVIN1, CBR1, CBR3, CBX3, CBX5, CCAR2, CCDC47, CCDC80, CCN1, CCT2, CCT3, CCT4, CCT5, CCT6A, CCT7, CCT8, CD2BP2, CD44, CD59, CDC42, CDC5L, CDC73, CDH2, CDIPT, CDK1, CDK4, CEBPZ, CELF1, CELF2, CEMIP, CENPV, CEP55, CERS2, CFL1, CHCHD3, CHD4, CHERP, CHID1, CHMP4B, CHST14, CHTOP, CIRBP, CISD1, CISD2, CKAP2, CKAP4, CKAP5, CKB, CKM, CLASP1, CLEC11A, CLIC1, CLIC4, CLINT1, CLPTM1, CLPTM1L, CLPX, CLTC, CMAS, CMPK1, CNBP, CNN2, CNN3, CNOT1, CNP, CNTNAP1, COASY, COL12A1, COL18A1, COL1A1, COL1A2, COL4A1, COL4A2, COL5A1, COL6A1, COL6A3, COLGALT1, COMT, COPA, COPB1, COPB2, COPG1, COPG2, COPS2, COPS3, COPS4, COPS6, COPZ1, CORO1A, CORO1C, COTL1, COX20, COX4I1, COX5A, COX5B, COX7A2, CPD, CPNE1, CPNE3, CPOX, CPS1, CPSF3, CPSF6, CPSF7, CPT1A, CPT2, CPVL, CRAT, CRISPLD2, CRTAP, CS, CSDE1, CSE1L, CSNK2A2, CSNK2B, CSRP1, CTBP1, CTCF, CTNNA1, CTNNB1, CTNNBL1, CTNND1, CTPS1, CTSB, CTSC, CTSD, CTSF, CTTN, CUL1, CUL4B, CXCL12, CXCL5, CYB5A, CYB5B, CYB5R1, CYB5R3, CYC1, CYFIP1, CYFIP2, CYP27A1, CYRIB, DAD1, DARS1, DARS2, DAZAP1, DBN1, DBNL, DBT, DCN, DCTN1, DCTN2, DCXR, DDB1, DDOST, DDX1, DDX17, DDX18, DDX19A, DDX21, DDX23, DDX24, DDX27, DDX39A, DDX39B, DDX3X, DDX41, DDX46, DDX47, DDX5, DDX50, DDX52, DDX56, DDX6, DECR1, DECR2, DEK, DENR, DEPDC1, DES, DHCR24, DHCR7, DHRS2, DHRS4, DHRS7, DHX15, DHX30, DHX9, DIAPH1, DIS3, DKC1, DLAT, DLD, DLST, DNAJA1, DNAJA2, DNAJA3, DNAJB1, DNAJB11, DNAJC1, DNAJC10, DNAJC11, DNAJC13, DNAJC3, DNAJC8, DNM1L, DNM2, DNMT1, DNTTIP2, DPM1, DPP4, DPY19L1, DPY30, DPYSL2, DPYSL3, DRG1, DSG2, DSP, DSTN, DTD1, DTYMK, DUSP3, DYNC1H1, DYNC1I2, DYNLL1, DYNLL2, EBNA1BP2, EBP, ECH1, ECHS1, ECI1, ECI2, ECPAS, EEF1B2, EEF1D, EEF1E1, EEF1G, EEF2, EEFSEC, EFEMP1, EFEMP2, EFHD2, EFTUD2, EHD1, EHD2, EHD4, EHHADH, EIF2A, EIF2AK2, EIF2B5, EIF2S1, EIF2S2, EIF3A, EIF3B, EIF3D, EIF3E, EIF3F, EIF3G, EIF3H, EIF3I, EIF3L, EIF3M, EIF4A1, EIF4A2, EIF4A3, EIF4B, EIF4G1, EIF4G2, EIF4H, EIF5, EIF5B, EIF6, ELAVL1, ELOB, ELOC, EMC1, EMC3, EMC7, EMD, EMG1, EMILIN1, EMILIN2, EML4, ENO1, ENO3, EPB41L2, EPHX1, EPRS1, ERAP1, ERGIC1, ERH, ERLEC1, ERLIN1, ERLIN2, ERO1A, ERP29, ERP44, ESD, ESYT1, ESYT2, ETF1, ETFA, ETFB, ETFDH, ETHE1, EWSR1, EXOC2, EXOC4, EXOSC3, EXOSC9, EZR, FABP1, FAF2, FAH, FAM107B, FAM120A, FAM162A, FAM3C, FARSA, FARSB, FASN, FASTKD4, FBL, FBLN2, FBN1, FDFT1, FDPS, FDXR, FECH, FEN1, FERMT2, FERMT3, FH, FIP1L1, FIS1, FKBP10, FKBP11, FKBP3, FKBP4, FKBP5, FKBP8, FLII, FLNA, FLNB, FLNC, FLOT1, FLOT2, FMNL1, FNDC3B, FRG1, FSCN1, FTH1, FTL, FTSJ3, FUBP1, FUBP3, FUS, FXR1, FXR2, G3BP1, G3BP2, G6PD, GALE, GALK1, GALNT2, GANAB, GAPDH, GAR1, GART, GBA1, GBE1, GCDH, GCLM, GCN1, GDF15, GDI2, GET3, GFM1, GFPT1, GFPT2, GGH, GLB1, GLG1, GLIPR2, GLS, GLYR1, GMFG, GMPPA, GMPS, GNAI2, GNAI3, GNAS, GNB1, GNB2, GNL2, GNL3, GOLT1B, GORASP2, GOT1, GOT2, GPAM, GPC1, GPC3, GPC6, GPD2, GPI, GPX1, GRB2, GREM1, GRHPR, GRPEL1, GRSF1, GSK3B, GSN, GSPT1, GSR, GSTK1, GSTM3, GSTO1, GSTP1, GTF2I, GTF3C5, GTPBP4, GYS1, H1-0, H1-1, H1-10, H1-2, H1-3, H1-4, H1-5, H2AX, H2BC21, H3-3A, H3-7, H3C15, H4C1, H6PD, HACD3, HACL2, HADH, HADHA, HADHB, HAT1, HBS1L, HCFC1, HCLS1, HDAC1, HDAC2, HDGF, HDGFL2, HDLBP, HEATR1, HIBADH, HIGD1A, HINT1, HINT2, HK1, HK2, HK3, HLA-A, HLA-B, HLA-C, HM13, HMGA1, HMGA2, HMGB2, HMGB3, HMGCL, HMGCS1, HMGCS2, HMGN1, HMGN2, HMGN4, HMOX2, HNRNPA0, HNRNPA2B1, HNRNPA3, HNRNPAB, HNRNPC, HNRNPD, HNRNPDL, HNRNPF, HNRNPH1, HNRNPH2, HNRNPH3, HNRNPK, HNRNPL, HNRNPLL, HNRNPM, HNRNPR, HNRNPU, HNRNPUL1, HNRNPUL2, HP1BP3, HPF1, HS2ST1, HSD11B1, HSD17B10, HSD17B11, HSD17B12, HSD17B4, HSD17B8, HSDL2, HSP90AA1, HSP90AB1, HSP90B1, HSPA13, HSPA14, HSPA2, HSPA4, HSPA5, HSPA6, HSPA8, HSPA9, HSPB1, HSPD1, HSPE1, HSPG2, HSPH1, HTRA1, HUWE1, HYOU1, IARS1, IARS2, ICAM1, ICMT, IDH1, IDH2, IDH3A, IDH3B, IDH3G, IFI16, IGF2BP1, IGF2BP2, IGF2BP3, IGF2R, IGFBP7, IK, IKBIP, IL33R, ILF2, ILF3, ILK, ILKAP, IMMT, IMP3, IMPDH2, INF2, IPO4, IPO5, IPO7, IPO9, IQGAP1, ITGA2, ITGA5, ITGAM, ITGAV, ITGB1, ITGB2, ITM2B, ITPA, ITPR2, ITPR3, IVD, JMJD6, JUP, KARS1, KDSR, KHDRBS1, KHSRP, KIF11, KIF20A, KIF23, KIF2A, KIF2C, KIF5B, KIFC1, KPNA2, KPNA4, KPNA6, KPNB1, KRR1, KRT18, KTN1, LACTB, LAMA1, LAMA4, LAMA5, LAMB1, LAMC1, LAMP1, LAMTOR1, LAP3, LARS1, LAS1L, LASP1, LBR, LCP1, LDHA, LDHB, LEMD2, LEMD3, LETM1, LGALS1, LGALS3, LGALS3BP, LIMA1, LMAN1, LMAN2, LMF2, LMNA, LMNB1, LMNB2, LONP1, LONP2, LOX, LOXL2, LPCAT1, LPCAT3, LRP1, LRPAP1, LRPPRC, LRRC47, LRRC59, LRWD1, LSP1, LTA4H, LTBP1, LTF, LUC7L2, LUC7L3, LUZP1, LYAR, MACROD1, MACROH2A1, MACROH2A2, MAGOHB, MAGT1, MAN1A1, MANF, MAOA, MAOB, MAP1B, MAP2K2, MAP4, MAP4K4, MAPK1, MAPK14, MAPK3, MAPRE1, MAPRE2, MARCKSL1, MAT1A, MAT2A, MATR3, MBNL1, MBOAT7, MBP, MCCC2, MCM2, MCM3, MCM4, MCM5, MCM6, MCM7, MCU, MDC1, MDH1, MDH2, MDK, MDN1, ME2, MECP2, METAP1, METAP2, MFAP1, MFAP2, MFGE8, MFN2, MGST1, MGST2, MGST3, MICOS13, MIMS1, MKI67, MLEC, MME, MMGT1, MMP14, MMUT, MOGS, MOV10, MPC2, MPDU1, MPHOSPH10, MPI, MPO, MPST, MRE11, MRPL11, MRPL12, MRPL15, MRPL19, MRPL22, MRPL37, MRPL4, MRPL44, MRPL46, MRPS17, MRPS22, MRPS25, MRPS27, MRPS34, MRPS35, MRPS5, MRPS7, MRPS9, MRTO4, MSH2, MSH6, MSN, MT-CO2, MT2A, MTA2, MTCH1, MTCH2, MTDH, MTHFD1, MTHFD1L, MTREX, MTTP, MTX1, MTX2, MVK, MVP, MYADM, MYBBP1A, MYDGF, MYH10, MYH14, MYH6, MYH7, MYH9, MYL3, MYL6, MYO1B, MYO1C, MYO1E, MYO6, NAA15, NACA, NADK2, NAGK, NAMPT, NANS, NAP1L1, NAP1L4, NAPA, NARS1, NASP, NAT10, NCBP1, NCEH1, NCKAP1, NCLN, NCSTN, NDRG1, NDUFA10, NDUFA11, NDUFA12, NDUFA13, NDUFA2, NDUFA5, NDUFA6, NDUFA7, NDUFA8, NDUFA9, NDUFAB1, NDUFAF3, NDUFB10, NDUFB4, NDUFB5, NDUFB6, NDUFB7, NDUFB8, NDUFB9, NDUFS1, NDUFS2, NDUFS3, NDUFS6, NDUFS7, NDUFS8, NDUFV1, NDUFV2, NES, NFS1, NHERF1, NHP2, NIBAN2, NID1, NID2, NIFK, NIPBL, NIPSNAP1, NIPSNAP2, NME2, NME3, NMT1, NNMT, NNT, NOC2L, NOC3L, NOL10, NOL11, NOL6, NOLC1, NONO, NOP16, NOP2, NOP56, NOP58, NPEPPS, NPM1, NPM3, NPR3, NQO1, NRAS, NRM, NRP1, NSDHL, NSF, NSFL1C, NSUN2, NT5C2, NT5DC2, NT5E, NUBP2, NUCB1, NUCKS1, NUCLEOLIN, NUDC, NUDT21, NUMA1, NUP107, NUP155, NUP160, NUP188, NUP205, NUP210, NUP35, NUP43, NUP54, NUP58, NUP88, NUP93, NUP98, NXF1, OAT, OGDH, OLA1, OPA1, ORC5, OSBPL8, OSBPL9, OSTF1, OTUB1, OXCT1, OXSM, OXSR1, P3H1, P4HA1, P4HA2, P4HB, PA2G4, PABPC1, PABPC4, PABPN1, PAFAH1B1, PAFAH1B2, PAFAH1B3, PAICS, PAK2, PALM2AKAP2, PAPSS2, PARK7, PARP1, PARVA, PBXIP1, PC, PCBP1, PCBP2, PCCA, PCCB, PCK2, PCMT1, PCNA, PCOLCE, PCYOX1, PCYOX1L, PDCD11, PDCD6, PDCD6IP, PDE12, PDE2A, PDGFC, PDHA1, PDHB, PDHX, PDIA3, PDIA4, PDIA5, PDIA6, PDLIM1, PDP1, PDPR, PDS5A, PDS5B, PDXK, PEBP1, PECR, PELO, PELP1, PES1, PFKL, PFKM, PFKP, PFN1, PFN2, PGAM1, PGAM5, PGD, PGK1, PGM1, PGM3, PGP, PGRMC1, PGRMC2, PHB1, PHB2, PHGDH, PHPT1, PI4K2A, PICALM, PIGS, PIGT, PIN1, PIP4K2C, PIPOX, PITRM1, PKM, PLAA, PLAUR, PLEC, PLIN2, PLOD1, PLOD2, PLOD3, PLRG1, PLS3, PML, PMPCA, PMPCB, PNN, PNPT1, POFUT1, POLDIP2, POLDIP3, POLR2A, POLR2B, POLR2H, PON2, POR, POSTN, PPA1, PPA2, PPIA, PPIB, PPID, PPIF, PPIG, PPIL1, PPM1G, PPP1CA, PPP1CB, PPP1CC, PPP2CA, PPP2R1A, PPP3CA, PPT1, PRC1, PRCP, PRDX1, PRDX2, PRDX3, PRDX4, PRDX5, PRDX6, PREB, PREP, PRKAA1, PRKACA, PRKAG1, PRKAR1A, PRKAR2A, PRKCA, PRKCSH, PRKDC, PRKRA, PRMT1, PRP4K, PRPF19, PRPF3, PRPF31, PRPF38A, PRPF4, PRPF40A, PRPF6, PRPF8, PRPS1, PRPSAP1, PSAT1, PSIP1, PSMA1, PSMA2, PSMA3, PSMA4, PSMA5, PSMA6, PSMA7, PSMB1, PSMB3, PSMB4, PSMC1, PSMC2, PSMC3, PSMC4, PSMC6, PSMD1, PSMD11, PSMD12, PSMD13, PSMD14, PSMD2, PSMD3, PSMD4, PSMD6, PSMD7, PSMD8, PSME1, PSME2, PSME3, PSPC1, PTBP1, PTBP3, PTCD3, PTGES2, PTGES3, PTGR1, PTMA, PTPN1, PTPN6, PTPRC, PTPRE, PTRH2, PTTG1IP, PTX3, PUF60, PUM3, PURA, PURB, PWP2, PXDN, PYCR1, PYCR2, PYGB, PYGL, PYGM, QDPR, QKI, QSOX1, RAB10, RAB11B, RAB13, RAB14, RAB18, RAB1A, RAB1B, RAB21, RAB27A, RAB27B, RAB2A, RAB34, RAB35, RAB3D, RAB3GAP2, RAB5A, RAB5B, RAB5C, RAB6A, RAB7A, RAB8A, RAB8B, RAC2, RACGAP1, RACK1, RAD21, RAD23B, RAD50, RAE1, RALA, RALY, RAN, RANBP1, RANBP2, RANGAP1, RAP1A, RAP1B, RAP2C, RARS1, RBBP4, RBBP7, RBM14, RBM15, RBM25, RBM28, RBM3, RBM39, RBM4, RBM8A, RBX1, RCC1, RCC2, RCL1, RCN1, RCN2, RDH11, RDX, RECQL, RER1, RFC1, RFC2, RFC3, RFC4, RFC5, RFTN1, RHEB, RHOA, RHOC, RHOG, RHOT1, RHOT2, RIF1, RMDN3, RNF20, RNF213, RNH1, RNPS1, RO60, ROMO1, RPA1, RPA3, RPF2, RPL10, RPL10A, RPL11, RPL12, RPL13, RPL13A, RPL14, RPL15, RPL17, RPL18, RPL18A, RPL19, RPL21, RPL22, RPL23, RPL23A, RPL24, RPL26, RPL27, RPL27A, RPL28, RPL29, RPL3, RPL30, RPL31, RPL32, RPL34, RPL35, RPL35A, RPL36, RPL36AL, RPL37A, RPL38, RPL4, RPL5, RPL6, RPL7, RPL7A, RPL7L1, RPL8, RPL9, RPLP2, RPN1, RPN2, RPRD1A, RPRD1B, RPRD2, RPS10, RPS11, RPS12, RPS13, RPS14, RPS15, RPS15A, RPS16, RPS17, RPS18, RPS19, RPS2, RPS20, RPS21, RPS23, RPS24, RPS25, RPS27, RPS27L, RPS28, RPS3, RPS3A, RPS4X, RPS5, RPS6, RPS6KA1, RPS6KA3, RPS7, RPS8, RPS9, RPSA, RRAGA, RRAS, RRAS2, RRBP1, RRM1, RRP1, RRP12, RRP15, RRP1B, RRP8, RRP9, RSL1D1, RSU1, RTCA, RTCB, RTN3, RTN4, RTRAF, RUVBL1, RUVBL2, S100A10, S100A11, S100A6, SACM1L, SAE1, SAFB, SAMHD1, SAMM50, SAP18, SAR1A, SAR1B, SARNP, SARS2, SART3, SCAF4, SCAMP2, SCARB2, SCCPDH, SCFD1, SCP2, SCRN1, SCYL1, SDC4, SDCBP, SDF2, SDF4, SDHA, SDHB, SEC11A, SEC13, SEC22B, SEC23A, SEC23B, SEC24A, SEC24B, SEC24C, SEC31A, SEC61A1, SEC61B, SEC61G, SEC62, SEC63, SEL1L, SERBP1, SERPINA3, SERPINE1, SERPINE2, SERPING1, SERPINH1, SET, SF1, SF3A1, SF3A2, SF3A3, SF3B1, SF3B2, SF3B3, SF3B4, SF3B5, SFPQ, SFXN1, SFXN3, SGPL1, SH3BGRL3, SH3GLB1, SHCBP1, SHMT2, SKIC2, SKIC3, SKIC8, SLC16A1, SLC16A3, SLC1A5, SLC25A1, SLC25A10, SLC25A11, SLC25A12, SLC25A13, SLC25A20, SLC25A22, SLC25A24, SLC25A3, SLC25A4, SLC25A5, SLC25A6, SLC2A1, SLC39A14, SLC39A7, SLC3A2, SLFN11, SLFN5, SLIRP, SMARCA1, SMARCA4, SMARCA5, SMARCB1, SMARCC2, SMC1A, SMC2, SMC3, SMC4, SMCHD1, SMPD4, SMS, SMU1, SNAP23, SND1, SNRNP200, SNRNP40, SNRNP70, SNRPA, SNRPA1, SNRPB2, SNRPC, SNRPD1, SNRPD2, SNRPD3, SNRPE, SNRPF, SNU13, SNW1, SNX2, SNX3, SNX6, SOAT1, SOD1, SOD2, SON, SORD, SPARC, SPATS2L, SPCS2, SPCS3, SPR, SPTAN1, SPTBN1, SPTLC1, SQOR, SQSTM1, SRI, SRM, SRP14, SRP54, SRP68, SRP72, SRP9, SRPRA, SRPRB, SRPX, SRPX2, SRRM1, SRRM2, SRRT, SRSF1, SRSF10, SRSF11, SRSF2, SRSF3, SRSF4, SRSF5, SRSF6, SRSF7, SRSF9, SSB, SSBP1, SSR1, SSR3, SSR4, SSRP1, STAG2, STAT1, STAT3, STAU1, STIP1, STK10, STMN1, STOM, STOML2, STRAP, STT3A, STT3B, STXBP2, SUB1, SUCLA2, SUCLG1, SUCLG2, SUMF2, SUMO2, SUN1, SUN2, SUPT16H, SUPT5H, SUPV3L1, SURF4, SYK, SYNCRIP, SYNE1, SYNE2, SYNJ2BP, TACO1, TAF15, TAGLN2, TALDO1, TAP1, TAP2, TARDBP, TARS1, TARS2, TBC1D15, TBL2, TBL3, TCEA1, TCERG1, TCIRG1, TCOF1, TCP1, TECR, TES, TEX10, TFAM, TFPI2, TGFBI, TGM2, THBS1, THBS2, THEM6, THOC2, THOC6, THRAP3, TIAL1, TIMM44, TIMM50, TIMM9, TJP2, TK1, TKFC, TKT, TLN1, TM9SF2, TM9SF3, TM9SF4, TMA7, TMCO1, TMED10, TMED2, TMED4, TMED7, TMED9, TMEM109, TMEM11, TMEM14C, TMEM165, TMEM214, TMEM245, TMEM263, TMEM33, TMEM43, TMEM65, TMOD3, TMPO, TMSB10, TMSB4X, TMT1A, TMTC3, TMX1, TMX2, TMX3, TMX4, TNC, TNFAIP6, TNPO1, TOMM22, TOMM34, TOMM40, TOMM70, TOP1, TOP2A, TOP2B, TOR1AIP1, TOR4A, TP53, TP53BP1, TPI1, TPM1, TPM3, TPM4, TPP1, TPR, TPT1, TPX2, TRA2A, TRA2B, TRAP1, TRIM25, TRIM28, TRIP12, TRIP13, TRMT10C, TSFM, TSLIG3B, TSN, TSR1, TST, TTLL12, TTN, TUBA1A, TUBA1B, TUBA1C, TUBA4A, TUBB, TUBB2A, TUBB2B, TUBB3, TUBB4A, TUBB4B, TUBB6, TUBB8, TUFM, TUT7, TWF2, TXN, TXNDC5, TXNL1, U2AF1, U2AF2, U2SURP, UBA1, UBA2, UBA6, UBAP2L, UBE2I, UBE2M, UBR4, UBTF, UCHL1, UFL1, UGDH, UGGT1, UGP2, UNC45A, UPF1, UPP1, UQCRB, UQCRC1, UQCRC2, UQCRH, UQCRQ, URB1, USO1, USP10, USP14, USP39, USP5, USP7, USP9X, UTP15, UTP18, UTP20, UTP4, UTP6, UTRN, VAC14, VAMP3, VAPA, VAPB, VARS1, VASP, VAT1, VCAN, VCL, VCP, VDAC1, VDAC2, VDAC3, VIL1, VIM, VPS26A, VPS26B, VPS29, VPS35, VPS4A, VPS4B, VRK1, VTN, WARS1, WASHC5, WBP11, WDR1, WDR18, WDR3, WDR36, WDR43, WDR46, WDR5, WDR75, WDR82, WNT5A, XPNPEP1, XPO1, XRCC5, XRCC6, XRN2, YARS1, YARS2, YBX1, YIPF5, YLPM1, YME1L1, YWHAB, YWHAE, YWHAG, YWHAH, YWHAQ, YWHAZ, ZC3H18, ZC3HAV1, ZFR, ZMPSTE24, ZMYND8, ZNF207, ZNF326, ZYX
Column: JAH3-14-e038945-s001.xlsx-DatasetS2_Normalized_DDA-MSdata-Gene_Name

Genes (485): AASS, ABCD3, ABI1, ACAA1, ACAA2, ACADM, ACADVL, ACAT1, ACAT2, ACO2, ACOX1, ACSL5, ACTB, ACTC1, ACTN2, ACTR2, ADAM17, AFG3L2, AIFM1, AK3, AK4, AKR1A1, AKR7A2, ALDH1A1, ALDH1B1, ALDH3A2, ALDH5A1, ALDH6A1, ALDH7A1, ALOX5, ANPEP, ANXA1, ANXA3, ANXA4, ANXA6, AP3M1, APOC3, APP, ARF1, ARHGDIA, ARHGDIB, ARHGEF1, ARPC2, ARPC4, ARRB2, ATAD1, ATAD3A, ATG3, ATL2, ATP1A1, ATP1B1, ATP1B3, ATP5F1A, ATP5F1B, ATP5F1C, ATP5F1E, ATP5PB, ATP5PD, ATP5PO, ATP6V1A, AUH, B2M, BASP1, BCAP31, BCS1L, BDH1, BRI3BP, BZW1, C1QBP, CANX, CAP1, CAPNS1, CAPZA1, CAPZA2, CAT, CCAR2, CCDC47, CCDC80, CCT3, CDH2, CELF2, CEMIP, CFL1, CHCHD3, CISD1, CLIC4, CLPTM1, CLPTM1L, CLPX, CNN2, COMT, COPG2, CORO1A, COTL1, COX5A, COX5B, CPNE3, CPOX, CPSF7, CPT2, CRTAP, CTNNA1, CTNND1, CTSF, CYB5A, CYB5R3, CYC1, CYFIP2, CYP27A1, CYRIB, DAD1, DBNL, DBT, DDOST, DDX1, DEPDC1, DHCR24, DHRS4, DHX30, DIAPH1, DLD, DLST, DNAJA3, DNAJC11, DSTN, DTYMK, ECHS1, ECI1, ECI2, EFHD2, EHHADH, EIF4G1, EMC1, EPHX1, ERLIN1, ETFB, ETFDH, EZR, FAF2, FAM107B, FAM162A, FDXR, FECH, FERMT3, FH, FKBP11, FLNA, FTL, G6PD, GCN1, GGH, GLG1, GLIPR2, GLUD1, GMFG, GRB2, GSN, H1-0, H1-4, H1-5, H2AC14, H2AC6, H2AX, H4C1, HADHA, HDGF, HDLBP, HIBADH, HK3, HMGB3, HSD17B10, HSD17B4, HSD17B8, HSPA5, HSPA9, HSPD1, IDH2, IGFBP7, IMMT, IPO5, IQGAP1, ITGA2, ITGA5, ITGAM, ITGB2, ITM2B, ITPR2, IVD, KPNB1, KRT18, KTN1, LACTB, LAMA4, LAMP1, LAMTOR1, LAP3, LCP1, LDHB, LETM1, LONP2, LRP1, LRPAP1, LRRC47, LRRC59, LSP1, LTA4H, LTF, MACROD1, MACROH2A1, MANF, MAOB, MAPK3, MBP, MDH2, MFN2, MGST1, MLEC, MMUT, MOGS, MOV10, MPC2, MPO, MRPL37, MRPS22, MRPS25, MTCH1, MTCH2, MTDH, MTHFD1, MTX1, MTX2, MYH7, MYH9, MYL3, MYO1B, MYO1C, MYO1E, NADK2, NCLN, NCSTN, NDUFA10, NDUFA12, NDUFA13, NDUFA2, NDUFA8, NDUFA9, NDUFAB1, NDUFB10, NDUFB7, NDUFS1, NDUFS2, NDUFS3, NDUFS6, NDUFS7, NDUFS8, NDUFV1, NDUFV2, NES, NFS1, NHERF1, NID1, NIPSNAP1, NNT, NOMO2, NPEPPS, NUCKS1, OGDH, OPA1, ORC5, OSBPL9, OSTF1, OTUB1, PA2G4, PAFAH1B1, PAK2, PAPSS2, PC, PCCA, PCOLCE, PCYT1A, PDCD6, PDE2A, PDHA1, PDHB, PDHX, PDIA3, PDIA4, PDIA5, PDIA6, PGD, PGP, PGRMC1, PGRMC2, PHB1, PHB2, PICALM, PIN1, PKM, PNPT1, POFUT1, PPA1, PPIB, PPIF, PPP1CA, PPP2CA, PRDX1, PRDX3, PRDX4, PRKAG1, PSMA3, PSMA4, PSMA5, PSMB1, PSMB3, PSMB4, PTBP3, PTPN6, PTPRC, PURA, RAB18, RAB3D, RAB5B, RAC2, RACK1, RANBP1, RAP1A, RCC2, RHOT2, RO60, ROMO1, RPL10, RPL10A, RPL12, RPL13, RPL13A, RPL14, RPL15, RPL17, RPL18, RPL18A, RPL21, RPL23, RPL24, RPL26, RPL27A, RPL29, RPL3, RPL31, RPL32, RPL35, RPL36AL, RPL38, RPL4, RPL5, RPL6, RPL7, RPL8, RPL9, RPLP0, RPLP2, RPN1, RPN2, RPRD1B, RPS11, RPS12, RPS13, RPS14, RPS15A, RPS16, RPS17, RPS18, RPS2, RPS20, RPS24, RPS25, RPS26, RPS27, RPS27A, RPS27L, RPS3, RPS3A, RPS4X, RPS6, RPS7, RPS8, RPS9, RPSA, RRBP1, RTCB, S100A11, SACM1L, SAMM50, SDC4, SDHA, SDHB, SEC11A, SEC23A, SEC23B, SEC61A1, SEC61B, SEC61G, SEC63, SEL1L, SERPINE1, SFXN1, SH3BGRL3, SLC25A1, SLC25A10, SLC25A13, SLC25A20, SLC25A3, SLC25A5, SLC3A2, SLIRP, SND1, SNRPD2, SNRPD3, SNU13, SNX3, SPCS2, SPCS3, SQOR, SRI, SRP14, SRP54, SRPRA, SRPRB, SRSF5, SSB, SSR4, STIP1, STK10, STOML2, STT3A, STT3B, SUCLG1, SUCLG2, SULT1A1, SULT1A4, SURF4, SYK, SYNE1, SYNE2, SYNJ2BP, TALDO1, TARS1, TBL2, TECR, TES, TGM2, TIMM9, TLN1, TM9SF4, TMCO1, TMED7, TMED9, TMEM33, TMSB10, TMSB4X, TMT1A, TMX2, TOMM22, TOMM70, TPM1, TRAP1, TST, TUBB2A, TUFM, TWF2, UBTF, UFL1, UPF1, UQCRC1, UQCRC2, UQCRFS1, UQCRH, UQCRQ, VAPA, VIM, VPS26B, WDR1, WDR82, YWHAB, YWHAH, YWHAZ
Column: JAH3-14-e038945-s001.xlsx-DatasetS3_DDA-MS_PC1_pt_prot-Gene_Name

Paper: PMC12132713 (part 1 of 4)
